Paper: PMC11073507
Source: Rummagene, which extracts columns of genes from supplementary tables. Genes are given as human symbols even where the study used another organism, and not in the table's order.

Column: FEB4-14-867-s007.xlsx-Table_S3-Table_S3_Differentially_expressed_genes_in_shDDR2_versus_shCTRL_in_20kPa
Genes (939): A2M, ABCB1, ACSL4, ACTG2, ADA2, ADAM12, ADAM23, ADAMTS1, ADAMTS19, ADAMTS4, ADAMTS5, ADAMTS6, ADAMTS9, ADAP1, ADD3, AFAP1L1, AHNAK2, AIF1L, AIFM2, AIFM3, AK5, AK9, AKAP4, AKR1C3, AKTIP, ALCAM, ALDH3A2, ALPK1, AMY2B, ANKDD1B, ANKH, ANKLE1, ANKRD40, ANKRD44, ANLN, ANO3, ANO6, ANO9, AP3M1, AP3M2, APOC1, APOE, APOL2, AQP1, ARB2A, ARHGAP22, ARHGAP28, ARHGAP36, ARHGAP6, ARHGEF15, ARHGEF28, ARK2C, ARMC9, ARPC3, ARSJ, ARSL, ARX, ASAP1, ASPHD1, ASRGL1, ASTN2, ATCAY, ATF2, ATF7IP2, ATP1A1, ATP1A3, ATP1B1, ATP1B2, ATP1B3, ATP2A1, ATP6V0E1, ATP6V1E1, ATP8A1, ATXN1, ATXN7L3B, AURKA, AUTS2, AXIN2, AXL, B4GALNT3, B4GALT6, BAALC, BACH2, BAK1, BAMBI, BCAP29, BEND4, BFSP1, BIN1, BMAL1, BNC2, BNIP3L, BSDC1, BTBD3, BTG2, C1QTNF12, C1QTNF3, C5, CABCOCO1, CABLES1, CACHD1, CACNA2D1, CACNA2D2, CACNG6, CACNG8, CADM1, CALCOCO1, CALHM5, CAMK2N1, CAMK4, CAP1, CAPN6, CAPS2, CARMIL1, CASP10, CASP3, CASP8, CBLN1, CCDC141, CCDC146, CCDC150, CCDC40, CCDC80, CCDC86, CCDC90B, CCL2, CCNB1, CCNE1, CD163L1, CD33, CD36, CD81, CD83, CDCA5, CDH11, CDH7, CDIP1, CDK1, CDK6, CDKL2, CDKN2C, CEACAM1, CEMIP2, CEP126, CEP170B, CEP41, CETN2, CFDP1, CGN, CGNL1, CGREF1, CHADL, CHD5, CHGA, CHGB, CHRM3, CHRNA7, CHST11, CKAP4, CKMT1A, CKMT1B, CLCF1, CLCN3, CLCN4, CLGN, CLMN, CMKLR2, CMTM7, CNOT12, CNPY4, CNTN1, CNTN3, CNTN4, COASY, COL1A1, COL1A2, COL5A1, COLEC11, COLGALT2, COLQ, COX7C, CPD, CPEB2, CPED1, CPOX, CPT1A, CPVL, CRABP1, CREB5, CRELD1, CRKL, CRYBG3, CRYM, CSDC2, CSK, CSNK1A1, CSPG4, CTDNEP1, CTDSP1, CTSC, CUX2, CX3CL1, CXCL16, CYFIP2, CYP26B1, DACH1, DAPK1, DBH, DCN, DCX, DDC, DDR2, DENND1B, DEPTOR, DGKB, DHH, DHRS2, DHX33, DIABLO, DICER1, DIPK1A, DKK3, DLG2, DLG3, DLK1, DNAH1, DNAH11, DNAJC6, DNMBP, DPYSL3, DPYSL5, DQX1, DSEL, DUSP19, DUSP22, DUSP26, DUSP4, DUSP6, DYNC1I1, E2F5, EDN3, EEF1A2, EEIG1, EEPD1, EFCAB14, EFNA1, EFNB2, EIF4E2, ELF4, ELMO1, ELOVL3, EMB, EMC10, EMCN, EMILIN2, EML4, EN1, EPAS1, EPHA2, EPHA6, EPHB4, ERBB4, ERC2, ESYT2, ETV1, ETV6, FABP3, FAM107A, FAM114A2, FAM124A, FAM124B, FAM161B, FAM163A, FAM163B, FAM167A, FAM168A, FAM219B, FAM234B, FAM241A, FAM3C, FAM47E-STBD1, FAM89A, FARP2, FAT3, FAT4, FBLN7, FBN1, FBXO10, FBXO16, FGF14, FGF2, FGF5, FGFR2, FGL1, FHL1, FHOD3, FN1, FOSL1, FOXD1, FOXM1, FOXO3, FOXO4, FOXR2, FRA10AC1, FRAS1, FRMD4A, FRMD6, FUCA2, FXYD6, FYCO1, FZD1, FZD4, GABARAPL1, GABRQ, GABRR1, GAL, GALNT13, GALNT16, GAREM2, GAS2, GCGR, GCH1, GDNF, GFOD1, GHITM, GLDC, GLIS2, GLT8D2, GLYATL1, GNA15, GNG11, GNG4, GPC3, GPC6, GPR158, GPT2, GRAMD1C, GRB14, GREM2, GRHL1, GRIK2, GTSE1, GTSF1, GUCA1A, GUCY1A1, GUCY1A2, H2BC3, H4C16, HAND1, HAPLN3, HAS3, HBE1, HBG2, HDAC9, HEATR5A, HEG1, HEPH, HES1, HEXA, HEY1, HLA-DPB1, HOXA5, HOXC11, HOXD10, HOXD11, HOXD13, HPSE, HRH1, HRK, HS3ST5, HS6ST3, HSD17B12, HSDL1, HSF2, HSPA6, HSPB6, HSPB7, HTR2B, ICAM1, IFI30, IFI44L, IFITM10, IFITM2, IFRD2, IFT172, IFT70A, IFTAP, IGDCC3, IGF2BP2, IGFBP5, IGFBPL1, IGFN1, IL13RA1, IL15, IL17RD, IL32, IL33, IMPA2, INAVA, INHBE, INKA1, INSRR, IRF2, IRF3, IRS2, IRX3, ISLR2, ISOC1, ITGA7, ITGA9, ITGB5, ITGB8, ITPRIP, ITPRIPL1, ITPRIPL2, JADE2, JAK1, JAK3, JDP2, KCNC4, KCNG1, KCNH1, KCNK13, KCNK15, KCNK2, KCNQ5, KCNS1, KCTD12, KCTD16, KCTD7, KHDRBS3, KIF13B, KIF18B, KIFC3, KITLG, KIZ, KLF9, KLHDC10, KLHL30, KREMEN1, KRT8, KSR1, LAMB3, LAMP5, LARGE1, LBH, LDLRAD4, LGI1, LGR5, LHFPL4, LHFPL6, LIAT1, LINGO4, LIPA, LMBRD2, LMO7, LOC728392, LOX, LOXL2, LPAR5, LRP4, LRRC15, LRRC4B, LRRC7, LRRC8B, LRRC8C, LRRN3, LRRN4, LRRTM4, LSAMP, LSP1, LUM, LURAP1L, LUZP2, LYG1, LYN, LYPLA2, LZTFL1, LZTS1, MAD2L1, MAFB, MAGEC2, MANSC1, MAP3K13, MAP3K9, MAPT, MATCAP2, MATN2, MBOAT1, MCAM, MCCC2, MCM5, MCUR1, MDFI, MECOM, MFSD2A, MICB, MLKL, MMP16, MOB3B, MORN3, MOV10L1, MPND, MRAP2, MRAS, MRTFB, MT1E, MTCL2, MTHFR, MTUS1, MUC19, MVB12A, MYBPC3, MYEF2, MYH15, MYH4, MYO16, MYO3B, MYOM1, MYRF, NACC2, NANS, NAT16, NCALD, NCAM1, NCAM2, NCAPH, NCR3LG1, NCS1, NDRG2, NEBL, NECAB2, NECTIN4, NEK6, NEUROG2, NHS, NIBAN2, NIF3L1, NONO, NOS3, NOX3, NPAS3, NPC1L1, NPR1, NPTN, NR2F1, NRARP, NRCAM, NREP, NRG1, NRIP1, NRP1, NRXN1, NSUN5, NTNG1, NTNG2, NTRK1, NTS, NUCB1, NUP153, NUP210, NUP35, NYAP2, NYNRIN, OAF, OAS3, OBSCN, ODAM, OGFRL1, OLFML1, OPRD1, OPTN, OR51B4, OR51B5, OR51I1, ORC6, OSCAR, OSR2, OTOF, OTUD1, OTULINL, P2RY6, PABPC5, PAK3, PAK5, PALM2AKAP2, PALMD, PAPPA, PBXIP1, PCDH1, PCDH15, PCDH17, PCDH20, PCDH7, PCDH9, PCDHB15, PCDHB2, PCDHB5, PCDHB6, PCDHB8, PCDHGB2, PCDHGC3, PCSK6, PCYOX1L, PDE3A, PDE4A, PDE7B, PDGFB, PDGFRA, PDLIM3, PDLIM5, PDSS1, PDZRN3, PEAR1, PEX11B, PHACTR2, PHLDA1, PHOX2B, PHYHIPL, PI15, PIK3C2G, PIWIL4, PKDCC, PKHD1, PLAGL1, PLCXD1, PLCXD3, PLEKHB1, PLEKHD1, PLEKHG3, PLEKHG4B, PLP1, PLPPR4, PLPPR5, PMEL, PMP22, PNMA2, PNP, PODXL2, POM121C, POPDC1, PPARGC1B, PPFIBP2, PPIF, PPME1, PPP1R16B, PPP1R3B, PRC1, PRDM6, PREX1, PRKAR2A, PRKAR2B, PRKCD, PROSER1, PRR29, PRRC2B, PRRT4, PRSS12, PRSS35, PTCHD4, PTGES, PTGFR, PTGS1, PTPMT1, PTPN21, PTPRB, PTPRD, PTPRR, PUDP, PURG, PXDNL, PXYLP1, RAB11FIP4, RAB15, RAB3B, RABL6, RALGPS1, RAPSN, RASAL3, RBM15B, RCAN3, RCBTB2, RCC1, RELL1, RELN, RER1, RET, REXO2, RFC3, RFLNB, RFPL4A, RGS16, RHBDF2, RHEX, RHOU, RIMBP2, RIMKLA, RIMS4, RIN2, RINL, RIPOR2, RNASEL, RND1, RNF103, RNF157, RNF4, RNPC3, ROR2, RORA, RORB, RPS6KA2, RRAGD, RRAS2, RTL1, RTL5, RTN3, RYR2, S100A4, S1PR2, SACK1H, SALL4, SAMD4A, SASH1, SATB1, SCARB2, SCD5, SCFD1, SCLY, SCN3A, SCN5A, SCRG1, SDC1, SDC3, SDK1, SECISBP2, SEMA3C, SEMA3D, SEMA4D, SEMA5B, SEMA6A, SEMA6D, SERTAD4, SERTM2, SESN1, SGCA, SH2D2A, SH3D19, SH3PXD2A, SHANK3, SHB, SHFL, SIPA1L2, SIX1, SLC12A7, SLC17A5, SLC18A3, SLC1A1, SLC1A5, SLC25A2, SLC26A5, SLC27A6, SLC2A3, SLC35A1, SLC37A2, SLC39A14, SLC6A15, SLC6A2, SLC7A2, SLC7A5, SLC7A7, SLC8A1, SLC9A1, SLCO4A1, SLCO5A1, SLITRK6, SMARCA2, SMG8, SMPDL3B, SMURF1, SMYD1, SNAP91, SNPH, SOBP, SOCS3, SORCS1, SPARC, SPN, SPOCK1, SPOCK2, SPRY1, SPTSSB, SQOR, SRGAP3, SRPK2, ST3GAL6, ST6GAL2, ST6GALNAC3, ST6GALNAC5, STARD13, STAT6, STBD1, STEAP3, STING1, STK26, STMN4, STOM, STOX2, STX12, SULF2, SUMF1, SVEP1, SVIL, SWAP70, SWT1, SYBU, SYCP2, SYN2, SYNE3, SYNJ2BP, SYP, SYT14, SYT4, SYT9, SYTL5, TACC2, TBC1D30, TBC1D4, TBX1, TBX20, TBX3, TCAIM, TDRKH, TENT5A, TES, TFAP2B, TFPI2, TFR2, TGFB2, TGFBI, TGM2, TGOLN2, THBS2, THBS4, THSD4, THSD7A, THTPA, TIAM2, TICRR, TIMP3, TINF2, TMC6, TMED2, TMEFF2, TMEM119, TMEM150C, TMEM185A, TMEM185B, TMEM204, TMEM229A, TMEM38B, TMEM86A, TMOD1, TMOD2, TMPRSS5, TMT1B, TNFAIP3, TNFRSF19, TNFRSF25, TNFRSF9, TNFSF13B, TOR4A, TRAF1, TRAF3IP2, TRANK1, TRIM14, TRIM67, TRIP13, TRPS1, TRPV3, TSPAN15, TSPAN8, TSPOAP1, TTC39A, TTC39C, TTN, TTPAL, TUB, TUBA1C, TULP3, TYRP1, UBE3C, UEVLD, UHMK1, UNC13D, UNG, UQCC1, USP54, UTRN, VAMP5, VANGL1, VCAN, VCL, VGF, VIP, VKORC1L1, VMO1, VPS53, VSNL1, VWCE, WASF3, WDR45B, WNT3, WNT9B, WT1, XKR5, YARS2, YPEL5, ZAR1, ZBED1, ZBTB18, ZBTB4, ZBTB46, ZCRB1, ZDHHC23, ZHX2, ZNF114, ZNF274, ZNF365, ZNF397, ZNF491, ZNF528, ZNF536, ZNF548, ZNF608, ZNF618, ZNF687, ZNF853, ZSWIM7, ZYG11A
